Paper: PMC13751297
Gene lists read by software from the paper's tables and supplementary files (Rummagene). Names were converted to human gene symbols, whatever the organism studied; row order is not kept.

Column: 41556_2026_2086_MOESM5_ESM.xlsx-Fig2c_Markers-gene; 41556_2026_2086_MOESM5_ESM.xlsx-Fig2c_Markers-Scaled_average-Scaled_average_expression; 41556_2026_2086_MOESM6_ESM.xlsx-Fig3b_MetGenes-Unnamed_0
Genes (54): AFP, ALAS2, CD14, CD163, CD36, CDH5, CLDN5, COL1A1, COL1A2, COL2A1, COL3A1, DLK1, EPCAM, FOXA2, FOXC1, FOXJ1, GATA3, GPC3, HAND2, HBA1, HBE1, HBG1, HES5, HNF4A, IGF2, IGFBP5, KRT18, KRT19, MAP2, MPZ, MYH3, MYH6, MYH7, MYRF, NEUROD1, OC90, PAX2, PAX6, PAX8, PDGFRA, PLVAP, PRRX1, SFRP1, SHH, SOX10, SOX2, SPP1, STMN2, TNNT1, TNNT2, TRPM3, TUBB2A, VCAN, WT1

Column: 41556_2026_2086_MOESM6_ESM.xlsx-Fig3d_APAxis-Unnamed_0
Genes (73): CDX2, CDX4, CYP1B1, DBX2, DMBX1, DMRT3, DMRTA1, EMX1, EMX2, EN1, EN2, FEZF1, FEZF2, FOXA1, FOXA2, FOXC1, FOXC2, FOXF1, FOXF2, FOXG1, FOXL2, GSX2, HAND2, HESX1, HEY2, HEYL, HOXA1, HOXA13, HOXA2, HOXA3, HOXA9, HOXB1, HOXB2, HOXB3, HOXC4, HOXC8, HOXC9, HOXD1, HOXD12, HOXD13, HOXD8, HOXD9, MYCL, MYF5, MYF6, MYOG, NEB, PAX1, PAX5, PAX8, PRRX1, RAX, RELN, SCML4, SIX1, SIX3, SIX4, SIX6, STAT6, TBX15, TBX2, TBX22, TBX3, TBX4, TFAP2A, TFAP2B, TFAP2C, TFEB, ZC3H13, ZEB1, ZNF385D, ZNF536, ZNF804A

Column: 41556_2026_2086_MOESM7_ESM.xlsx-Fig4c_LiverMarkers-gene
Genes (40): AFP, AHSG, ALAS2, ALB, ANXA2, APLNR, APOA1, APOA2, APOB, APOC1, APOC3, APOM, BMP5, CD24, COL1A2, COL25A1, COL3A1, DPP4, EPCAM, FGA, FGB, FGG, HBA1, HBA2, HBE1, HBG1, HBG2, HGF, HNF1B, ID3, IGFBP3, LUM, MTTP, ONECUT1, ONECUT2, POSTN, PTN, SERPINA1, SLC4A1, SOX9

Column: 41556_2026_2086_MOESM9_ESM.xlsx-Fig6e_SMPMarkers-gene
Genes (27): ACTA1, CADM1, CCBE1, COL23A1, DES, DMRT2, FST, HMGA2, HOXD10, HOXD3, HOXD9, IGF2, MEOX1, MEOX2, MET, MYF5, MYF6, MYH3, MYL11, MYOD1, MYOG, PAX3, TCF15, TNNC2, TPM2, TTN, ZBTB18

Column: 41556_2026_2086_MOESM10_ESM.xlsx-Fig7d_CardiacMarkers-gene
Genes (37): ACTA1, AFP, AHNAK, ANKRD1, BMP10, BMP2, CLDN5, COL1A1, COL1A2, CSRP3, CTNNA3, CXCL12, DPYSL3, EMCN, ERBB4, FN1, GATA6, HAND2, HBG1, HCN4, IRX4, KCNH7, MYH6, MYH7, MYL2, NPPA, PLXND1, POU4F1, RYR2, SFRP1, SHOX2, SLIT2, SLIT3, TBX18, TBX5, TGFBI, TTR

Column: 41556_2026_2086_MOESM11_ESM.xlsx-Fig8c_GONetworks-name
Genes (143): ABCA7, ABCB10, ABCB6, ADD2, ADIPOR1, AHSP, ALAD, ALAS2, AMMECR1, ANK1, ANKH, APLNR, ATP5IF1, BLVRB, BMP2K, BPGM, CALCRL, CAT, CCND3, CD34, CD36, CD93, CDH5, CLDN5, CMAS, CPOX, CTSE, CTSL, DHRS13, DMTN, ELL2, EMCN, EPOR, ERMAP, ESAM, ESPN, FAH, FAM20B, FAXDC2, FECH, FLOT2, FLT1, FTH1, FURIN, GALNT10, GLRX5, GNG11, GSTO1, GYPA, GYPB, GYPC, GYPE, HBA1, HBA2, HBE1, HBG1, HBG2, HBM, HBZ, HEMGN, HK1, HMBS, HTRA2, ICAM4, IL40, KDR, KEL, KLF1, KMT5A, LMO2, MARCHF3, MGST3, MIMS2, MT1E, MT1F, MT1G, MT1H, MT1X, MT2A, MTURN, MYL4, NARF, NCOA4, NFE2, NT5DC4, OSBP2, PECAM1, PIM1, PIM2, PISD, PKLR, PLVAP, PLXND1, PPOX, PRDX2, PRXL2A, RAD23A, RAMP2, RBM38, RELN, RGS10, RGS6, RHAG, RIPOR3, S100A6, SELENBP1, SGMS1, SLC25A21, SLC25A37, SLC25A39, SLC29A1, SLC30A10, SLC38A5, SLC39A8, SLC43A3, SLC4A1, SNCA, SNX22, SPTA1, SPTB, STAT5B, STRADB, SYNGR2, TAL1, TENT5C, TFRC, TGM2, TLCD4, TMBIM1, TMC6, TMEM14B, TMEM14C, TMOD1, TRAK2, TSPAN17, TSPAN32, TSPAN5, TUBB6, UBAC1, UCP2, UROD, UROS, USP15

Column: 41556_2026_2086_MOESM13_ESM.xlsx-EDFig2a_MoransI-Table_S-SPAT_Moran_residual
Genes (22): COL1A1, COL2A1, DLK1, HBE1, HCN4, HGF, HNF4A, HPRT1, KRT19, MYH3, PAX2, PDGFRA, PRRX1, SHH, SHOX2, SOX10, SOX2, SPP1, STMN2, TBP, TBX3, TNNT2

Column: 41556_2026_2086_MOESM15_ESM.xlsx-EDFig4g_AP_Genes-Unnamed_0
Genes (9): HOXA13, HOXA2, HOXA5, PAX1, PAX5, PAX8, SIX1, SIX3, SIX4

Column: 41556_2026_2086_MOESM16_ESM.xlsx-EDFig5d_LiverEnzyme-gene
Genes (10): AGPAT3, AKR1D1, DGAT2, GSR, GSTA1, GSTA2, HSD17B4, LIPC, MGST2, SCP2

Column: 41556_2026_2086_MOESM17_ESM.xlsx-EDFig6a_NeuralDot-gene
Genes (33): ARX, DCX, DLL1, DLX5, ELAVL3, ELAVL4, ERBB3, EYA1, FABP7, FOXA2, FOXJ1, GAP43, GATA3, HES5, MPZ, NEFL, NEUROD1, NTN1, OC90, PAX6, PAX8, PLP1, PROM1, SHH, SLIT1, SLIT2, SOX10, SOX2, SOX3, STMN2, TFAP2A, TFAP2B, TRPM3

Column: 41556_2026_2086_MOESM17_ESM.xlsx-EDFig6f_CellChat-ligand
Genes (71): AGRN, APP, BMP7, CADM1, CD46, CD99, CDH2, CDH3, CDH4, CNTN2, COL1A1, COL1A2, COL2A1, COL4A1, COL4A2, COL4A5, COL6A1, COL9A1, COL9A3, CXCL12, DLK1, DLL1, DLL3, DSC2, EFNA5, EFNB2, EFNB3, F11R, FGF10, FGF9, FLRT2, FN1, GDF11, GJA1, GJC1, IGF2, JAG1, JAM2, JAM3, LAMA1, LAMB1, LAMC1, LRRC4C, MDK, MPZ, MPZL1, NCAM1, NECTIN3, NEGR1, NRG1, NRG3, NRXN1, NRXN3, NTN1, PCDHGA1, POSTN, PPIA, PTN, PTPRM, SEMA3C, SEMA6A, SHH, SLIT1, SLIT2, SLITRK6, SPP1, TENM2, TENM3, TENM4, WNT5A, WNT5B

Column: 41556_2026_2086_MOESM17_ESM.xlsx-EDFig6f_CellChat-receptor
Genes (65): ACKR3, ADGRL2, ADGRL3, BSG, CADM1, CD74, CD99, CD99L2, CDH2, CDH3, CDH4, CLSTN1, CLSTN3, CNTN2, CXCR4, DAG1, DCC, DSG2, EPHA4, EPHA7, EPHB2, EPHB4, ERBB3, ERBB4, F11R, FGFR1, FGFR2, FGFR3, FLRT2, FZD10, FZD2, FZD3, FZD7, GJA1, GJC1, IGF1R, IGF2R, JAG1, JAM2, JAM3, LRP1, MCAM, MPZ, MPZL1, NCAM1, NECTIN2, NECTIN3, NEGR1, NLGN1, NOTCH1, NOTCH2, NOTCH3, NUCLEOLIN, PCDHGA1, PLXNA2, PTPRF, PTPRM, PTPRS, PTPRZ1, ROBO1, ROBO2, SDC1, SDC2, UNC5C, UNC5D
